Paper: PMC12205068
Source: Rummagene, which extracts columns of genes from supplementary tables. Genes are given as human symbols even where the study used another organism, and not in the table's order.

Column: 41598_2025_7167_MOESM3_ESM.xlsx-Sheet1-Unnamed_2
Genes (377): ACADVL, ACLY, ACTB, ACTN4, ADD1, AHCY, AHNAK, AKAP12, AKR1B1, ALCAM, ALDOA, ANPEP, ANXA1, ANXA4, ANXA5, AP1B1, AP2B1, AP3D1, APMAP, ARF4, ARG1, ARHGDIA, ARL6IP5, ARPC1B, ARPC3, ASPH, ATP1A1, ATP5F1A, ATP5F1B, ATP5MG, ATP5PB, ATP5PO, ATP6V1A, AZGP1, BCAP31, CACYBP, CALR, CALU, CAND1, CAP1, CAPN2, CAPZA1, CAPZB, CASP14, CAT, CAV1, CAVIN1, CAVIN3, CCT2, CCT3, CCT4, CCT6A, CCT8, CD59, CDIPT, CFL1, CIRBP, CKAP4, CLIC1, CLIC4, CLTC, COL12A1, COL1A1, COL1A2, COL5A1, COL5A2, COL6A1, COL6A2, COL6A3, COPA, COPB1, COPB2, COPG1, CORO1C, COTL1, CPT1A, CRYAB, CSRP1, CSTB, CTSB, CTSD, CYB5R3, DAD1, DCD, DDB1, DDOST, DDX17, DDX3X, DHX9, DLD, DPYSL2, DSC1, DSG1, DSP, DYNC1H1, DYNLL1, EEF1G, EEF2, EHD2, EIF3A, EIF4A1, EIF4H, EIF5B, EMILIN1, ENO1, ERP44, FAM114A1, FASN, FBN1, FGF2, FKBP10, FKBP11, FKBP9, FLNC, FN1, FSCN1, GAPDH, GBE1, GCN1, GDI2, GGCT, GLRX3, GNB1, GNG12, GOLM1, GPI, GPX8, GSTO1, GSTP1, H1-0, H1-5, H4C1, HADHA, HADHB, HK1, HNRNPA0, HNRNPD, HNRNPH3, HP1BP3, HSD17B4, HSP90AA1, HSP90AB1, HSP90B1, HSPA5, HSPB1, HSPB6, HSPD1, HSPE1, HSPG2, IKBIP, IPO5, IQGAP1, JAGN1, JUP, KPNB1, KRT18, KTN1, LAMB2, LAMC1, LAMP1, LASP1, LDHA, LDHB, LGALS1, LGALS3, LMNA, LRRC59, LYZ, MACROH2A1, MAP1B, MDH2, MGST1, MIF, MSN, MT-CO2, MVP, MYADM, MYDGF, MYH10, MYH14, MYH9, MYO1B, MYO1C, MYOF, NEFM, NIBAN2, NPEPPS, NPM1, NQO1, NT5E, NUCLEOLIN, P4HA1, P4HB, PAICS, PAPSS2, PARK7, PCBP1, PCCA, PCYOX1, PDCD6IP, PDIA3, PDIA6, PFN1, PGAM1, PGK1, PGLS, PHB2, PLIN3, PLOD3, PLPP3, PLS3, PPIA, PPIB, PPP2R1A, PRDX1, PRDX2, PRDX4, PRDX5, PRDX6, PRKAR1A, PRPF8, PSMA1, PSMA2, PSMB5, PSMB6, PSMD3, PTBP1, PTGS1, PYGB, RAB13, RAB14, RAB1A, RAB7A, RACK1, RAN, REEP5, RNH1, RPL10A, RPL11, RPL12, RPL13, RPL14, RPL15, RPL18, RPL18A, RPL19, RPL22, RPL23A, RPL24, RPL26, RPL27, RPL27A, RPL28, RPL29, RPL3, RPL30, RPL31, RPL32, RPL34, RPL35, RPL35A, RPL37A, RPL38, RPL4, RPL5, RPL6, RPL7, RPL7A, RPL8, RPN1, RPN2, RPS11, RPS13, RPS14, RPS15, RPS15A, RPS16, RPS17, RPS18, RPS19, RPS2, RPS23, RPS24, RPS25, RPS27, RPS27A, RPS27L, RPS3, RPS3A, RPS4X, RPS5, RPS6, RPS7, RPS8, RPS9, RPSA, RRBP1, RTN4, S100A10, S100A11, S100A6, S100A8, SCP2, SDHA, SEC11A, SEC22B, SEC23A, SEC31A, SEC61G, SERBP1, SERPINB12, SERPINB3, SERPINH1, SHMT2, SLC25A6, SND1, SNRPD1, SPTBN1, SRP19, SRP72, SRRM2, SRSF3, SSB, SSBP1, STAT1, STOM, STT3A, SUGT1, SURF4, SYNCRIP, TAGLN, TCP1, TFRC, TGM1, TGM2, TKT, TLN1, TM4SF1, TMED10, TMED2, TMEM263, TMEM43, TMSB4X, TPI1, TPM3, TPM4, TRIM2, TUBA1A, TUBB, TUBB3, TUBB4B, TUFM, TXN, TXNDC5, TXNRD1, UBA1, UBA52, UCHL1, UGDH, VAPA, VARS1, VCL, VCP, VDAC1, VDAC2, VIM, VPS35, WARS1, WDR1, XRCC5, YBX1, YWHAB, YWHAE, YWHAG, YWHAQ, YWHAZ, ZYX
